Paper: PMC11684793
Source: Rummagene, which extracts columns of genes from supplementary tables. Genes are given as human symbols even where the study used another organism, and not in the table's order.

Column: ijo-66-01-05713.nxml-Table_I-Target
Genes (7): LDHA, PDK4, HK2, PGK1, PAICS, PKM, PGM5
